Paper: PMC6787028 (part 2 of 5)
Source: Rummagene, which extracts columns of genes from supplementary tables. Genes are given as human symbols even where the study used another organism, and not in the table's order.

Column: 41467_2019_12518_MOESM10_ESM.xlsx-Erythroid_Gene_Sets-CFU-Pro_DOWN
Caption: (Fig. 3c, d), similar to LMO2-KO (Fig. 3d, Supplementary Fig. 1b, c, Supplementary Data **7**)  Supplementary Data 7
Genes (180): FUOM, LTBR, LAT, GSTM1, IFI27L2, TESPA1, PDLIM1, CAPG, TNFRSF1A, HLA-DRB5, GSTZ1, IFITM2, ACTG1, SH3BGRL3, CD68, HDHD5, LGALS1, BEX3, SAMHD1, TBXAS1, PLEK, S100A11, IL1B, TMEM123, IL2RG, RNASE6, ANXA6, CTSW, CXCR4, FCGR2A, S100A9, SRGN, ALDH2, RAB34, PAPSS1, PYCARD, PRG2, WNT5B, LYN, RILPL2, FXYD5, COMT, LY6E, CORO1A, LST1, CLC, FCER1G, HPCAL1, SERPINF1, TMSB4X, GRAMD4, TNFAIP8, HLA-E, PTPRC, QSOX1, TWF2, ACSM3, AP1S2, HYAL3, ANXA1, HDC, ENO1, AIP, TXNDC12, PARVG, MATK, MPO, PLEKHA2, RAC3, CTSS, GHDC, LCP2, RWDD2B, NCF4, IL18, DOCK2, IFITM3, COTL1, MIF, ANXA5, MSRB1, CPA3, ANXA2, STAP1, TIPE2, METRNL, NAA38, HLA-DPB1, ALOX5AP, TMED3, ITGA2B, CD37, GPSM3, LDLRAD3, HLA-DPA1, PKM, TPM4, PPP1R14A, SMYD2, SERPINE2, FABP5, RAB37, VIM, PSMB8, HPGD, LIMD2, TRIB3, GMFG, CSF2RB, PTPN6, ASS1, NID1, CD53, RPL39L, ARHGDIB, LRRC61, CMTM6, HBE1, SEPTIN9, MYO1G, RNASET2, WAS, HLA-B, CST3, HHEX, ICAM3, TIMP1, RHOC, PTGS1, PYGL, DES, CD4, CTSH, RHOH, SLC44A1, ETS2, HLA-DRB1, PLAC8, HLA-DMA, RNASE2, LAPTM5, ETHE1, NT5C3B, ITM2C, MYL12A, AIF1, IGLL1, FCER1A, PALM2AKAP2, SLC16A3, SAMSN1, GALM, GSTM4, HLA-DRA, SERPINB1, UNC13D, LYZ, ITM2A, PHGDH, STING1, PLXNC1, CAVIN2, CBFB, HLA-A, LAPTM4B, TMSB10, GPX1, CRIP1, CST7, VAMP8, RAB38, ITGB2, CYBA, SPI1, PRSS57, PINLYP, IFI30, LITAF, CD74, S100A8

Column: 41467_2019_12518_MOESM5_ESM.xlsx-HSC-gencode_v19_KNOWN
Caption: RNA m6A methylome of HEL cells revealed a total of 19,047 m6A peaks in 7**2**  Supplementary Data 2
Genes (597): XKR9, SON, CD300E, SLC3A2, HNRNPUL1, ARMC5, KAT6A, KLF13, WTAP, SPATA31A1, TUBB4B, GOLGA6L6, ZNF609, ELF1, FOXD4L4, LENG8, MUC4, ZBTB47, TCEAL8, CAMK2G, CALR, EGR1, CYLC2, HNRNPL, ERCC1, ZMYM2, TSC22D3, VEGFA, PDPR, JOSD1, SRRM2, MMRN1, ODF2L, USP36, QRICH1, SOCS5, RSBN1, MUC3A, RTL8C, SEC22B, HIF1A, SHOC2, HNRNPD, ANP32B, BRD2, SLC2A3, ARHGDIA, TSFM, AMZ1, EIF4G3, TGFB1, SMIM24, PTPRCAP, RGS1, NPR3, BDKRB2, VSIR, RNF168, TIPARP, ARL6IP4, MAB21L3, NIPBL, SETBP1, MSL2, NR4A1, RERE, MUC2, RUVBL1, PRKG1, PABPN1, TCF4, RBM15B, RGPD1, GNA15, PPP1R9B, CAPNS1, ZNF292, ARIH2, SH3BP4, RREB1, ETS2, EWSR1, KLF2, SLC22A4, TNFRSF13B, GNAI2, L2HGDH, TACC3, ABT1, CPXM1, USP33, UBC, RETREG2, UBP1, ABCC9, ZC3HAV1, THEMIS2, HSPA1A, HOOK2, HLA-B, MCL1, ARF6, CFLAR, PNISR, KLF6, IQCN, CDH23, H1-4, SOX4, RALBP1, CITED2, ZNF460, RAC2, ZNF394, NPIPB5, KLF4, RGPD8, B3GNT2, TAF1D, MBNL1, SLC25A36, VCX3B, SLC71A1, AFF4, YTHDF2, SIK1, TNFAIP3, SP3, RGPD6, PRMT2IP, MECP2, SEPTIN5, MUC20, RANBP2, UBXN1, DSE, LIG3, DEK, PHACTR4, CAVIN2, BCL11A, SETD2, HNRNPA3, PTGER4, MTBP, SUPT5H, RABEP1, JMJD1C, CLSTN1, RPS2, CSRNP1, TAF7, HSP90AA1, PIK3R1, HSPA8, STK11, NBPF9, RPGR, FBL, SKI, ARRB1, NCOA7, DDX42, ZFP36, TUBA1A, RILPL2, HNRNPR, RUNX1, PDZD8, MAFF, HNRNPAB, SRGN, HNRNPU, ISYNA1, ACBD6, AFF1, CTBP2, ANKRD28, CDC37, NEK9, HNRNPF, ZBTB4, DNTTIP2, RIN3, MUC12, OR11H2, LAIR1, ANKRD36B, ZXDC, PLCB2, YPEL5, NR4A2, CABLES1, C16orf54, SAFB2, NOMO2, SRPK2, RBM25, H1-0, H2AX, NSD3, NBPF12, HNRNPC, PNN, FUS, IRAG1, NF1, PRP4K, HLF, BTG1, GABPB1, IP6K2, RHOH, GALNT2, SP1, CD164, VCX3A, TCEAL4, GYPC, TAF15, R3HCC1, EIF2B5, SLC7A5, CCNL1, NGRN, LDLR, SIRAL2, STEAP3, HSPA5, KYAT3, PER1, PNRC1, PRPF38B, HLA-DRB1, AHCTF1, SLA, RGPD5, HNRNPA0, DONSON, USP22, ZNF451, OPHN1, ADNP2, DISC1, GNA12, SHC4, NLRP3, TSPYL2, AKNA, CTDSP2, GOLGA6L1, SLC25A29, KLF10, RAB1A, ACO2, TSPYL1, LRRFIP1, DDX21, SAFB, NBPF10, ASTN2, BCR, HNRNPH2, KIR3DL1, EIF3L, TSC22D1, DUSP1, SNX22, NOB1, RPRD2, DRAP1, SLC25A53, SUMF2, EPB41, VPS37B, IER5, GGT5, PTEN, APEX1, TPT1, TAOK3, SREK1, RBM28, ARID1B, NCOA2, FOS, WNK1, PDE4D, SPTBN1, GOLGA6L2, VCY, SLC25A5, PDCL, CHRM3, THADA, DDX3X, PRB1, UBE2G2, CCPG1, NFKBIA, GOLGA8S, SOD2, NFATC3, NFIL3, KRTAP19-5, SNRNP70, RPL41, ID2, GOLGA6L4, MACF1, ANKLE2, TMBIM4, UBAP1, EVI2B, LDB1, UPK3B, GOLGA8A, ELMO1, NR3C1, ZXDA, NOP53, HSPA1B, PDXDC1, TSC22D2, P2RY8, CDK6, AKAP17A, CHD6, ARGLU1, ZEB2, SRSF5, RCSD1, DDX17, CLN8, RGPD4, TMEM91, TNRC18, NOTCH2, RAB13, HLA-DPB1, SHISA9, ZFAND5, SOCS3, ZNF471, MDM4, CD83, SNRK, POLR3H, SKIL, KCNQ1, ARID1A, CISH, INPP5D, ETF1, ZBTB1, NUMA1, TLCD4, SEC62, TAMALIN, KDM6B, DIPK1B, CBFA2T3, SRSF8, EGR3, SUSD6, ARL4A, LYL1, BHLHE40, DPM1, HSH2D, ANTXR2, TRIR, RGPD3, ABCA12, SMPD4, POMZP3, PPP1R15A, SLFN13, ZNF331, DHRSX, ARHGEF5, PTMS, EID1, RBM4, HDGF, LATS2, BCLAF1, ZCCHC7, RNF220, ARHGEF35, MIDEAS, ZNF814, PDE4B, ADAR, POM121C, FOXN3, SRSF1, PAIP2, UBE4A, TNRC6B, USP10, SCD5, H1-10, BTG2, CDV3, FOXO3, ATXN7L3B, HIPK1, TRAF5, GLIPR1L2, PCDH9, AMD1, PPIB, TSPAN7, HCFC1, ZBTB21, SPN, TUG1, FEN1, ERP29, RPL36AL, OGT, ABCC1, TRIP12, SRSF4, KLF7, TGFBRAP1, RPL37, FAM193A, TRIM44, NOL7, GUCD1, ERG, AGAP9, NUCLEOLIN, MUC5AC, PHACTR1, CD69, POLE3, MEIS1, RAPGEF2, SPEN, SNTB1, TUT7, SLC40A1, PIM3, ZMYND8, CXCR4, EIF3A, LRRC37A2, RPL13, PHF12, HNRNPUL2, ORC4, NET1, WDR48, NRIP1, PARP14, N4BP2L2, ZMIZ1, TMEM212, MAP3K8, CEP68, IKZF1, SOCS2, WAC, PBXIP1, POGZ, PLAGL1, CREBZF, MUC6, ATN1, RSF1, NR4A3, ZBTB35, JUNB, CD44, VCY1B, GAPT, CTDNEP1, EIF3C, UBE2M, JUND, MATR3, VPS53, ILF3, SMIM14, YY1, GADD45B, MYH9, TESPA1, ZNF395, IER2, POTEM, RPS17, DAPK1, DDIT4, GNAL, MSI2, RSL1D1, CEBPB, CREBRF, SLC25A6, MBOAT1, ACTB, BDH1, CCDC85B, NBL1, HRNR, ARL17A, RASSF5, EP400, UGT8, USB1, FOSB, ITGA5, AKAP13, PPP1R15B, C3orf80, SF1, PDIA4, RAB8A, SLC7A1, FAM86B1, CHMP3, CLIP2, ARRDC2, CHST11, DYRK1A, TET2, TOB2, TBC1D5, CD34, ACSM3, PHF5A, DNMT3A, DIDO1, FIRRM, CHD2, RASGEF1B, HNRNPM, MAZ, DDX6, PARP15, MRFAP1, ATAD3B, ZNF638, IRF2BP2, EEF2, ELK3, PRRC2C, JUN, TAB2, FLI1, MAP7D1, RGPD2, NOMO3, ZNF789, DUSP6, SDE2, ROBO1, ZNF800, PCBP1, GATA2, RBMX, AKR1D1, GTF2I, TAFA2, REST, GUCY1A1, EEF1A1, GADD45A, SH3TC2, PLEKHO1, NOMO1, LNPEP, AHNAK, ZC3H11A, HTR1F, GOLGA6L9, PHF3, SARAF, SERTAD2, CPNE1, CDK11A, NPIPB3, YTHDF3, OGA, FOSL2, SELL, CLINT1, LPA, PSEN1, ST6GAL1, GPI, SIPA1L3, GNB1

Column: 41467_2019_12518_MOESM5_ESM.xlsx-CMP-gencode_v19_KNOWN
Caption: RNA m6A methylome of HEL cells revealed a total of 19,047 m6A peaks in 7**2**  Supplementary Data 2
Genes (756): RBM15B, LIG1, RAB8A, STARD7, CANX, F8, ACBD6, PDXDC1, PPP1CB, TRIP12, ABCB9, MZT2B, MXD1, SON, GADD45GIP1, CERS6, MICAL2, SARAF, SELL, TPM3, ANKLE2, H1-10, NOB1, GSG1, NADK, ACO2, GARIN5A, KCNE5, NLRP3, SF3B5, PQBP1, TACC3, PTTG1IP, RHOH, FAM32A, CBX6, SIK1, TUBB, ACIN1, SAP30BP, BCLAF1, ANKRD28, ANP32E, RHOG, VCX3A, RUBCN, TNK2, HSPA14, FOSL2, DYNLL1, TMC8, VIM, CHD4, CYTH2, H2AC18, HSPA8, RAB32, HNRNPR, H1-4, PIEZO1, PUF60, PHC2, GTF2I, KDM2B, LPA, SNF8, UQCRFS1, THEMIS2, P2RY8, RNF39, CHMP4B, ITGA5, H3C14, CENPB, ATRX, TMBIM4, PDAP1, GSE1, CSNK1G2, NUCB1, PELP1, YTHDC1, MCM3, MUC12, EIF2B5, PRR29, H1-0, HECA, FOXD4L5, NUDT1, FKBP8, ARHGEF35, BIRC6, SKI, PPP1R15B, ITPRID2, SHOC2, DDX21, CD69, RUNX1, SEC61A1, HYOU1, ADNP, NME4, ARID1B, QKI, TRIM10, BPTF, FBXO11, JUND, TTLL12, NFKBIA, APP, GOLGA6L6, COA4, LEF1, POLE3, NPIPB3, PPP6R1, MCL1, NREP, GOLGA6L1, FAM107B, GLUL, BTG2, USP17L18, TPM4, SERBP1, HNRNPA2B1, AMZ1, TAF15, MAFF, RAP1B, RCSD1, SRRT, POLD1, KBTBD2, HNRNPAB, TCF3, CACNA2D3, RREB1, CTSG, H3-3B, RAB13, H2AZ2, PRPF38B, USP1, EIF3B, USP17L17, IER5, NCOA4, NOP53, MAP3K8, SYNGR2, HNRNPA1, PPP1CC, DUSP1, PRPF6, FOXK1, LMBR1, NSD2, YTHDF1, PDIA4, PAF1, UBXN1, MBD3, APEX1, GTF3C4, BCL11A, AFF1, ZEB2, WRNIP1, GUCD1, BHLHE40, RABL6, HCFC1, PIM1, HMGB1, FBL, SRRM2, F8A1, ATP5IF1, ZNF451, C1QTNF4, TMEM212, EIF3L, EIF3C, ELAVL1, BRD4, WDR43, MRFAP1, ZNF217, SIGMAR1, ICAM2, ZC3HAV1, GNB1, LRRC59, RANBP2, MAB21L3, DNMT3A, LDB1, FOXN3, EIF3G, RNASEH2C, DDX54, MORF4L2, HNRNPL, ELMO1, WTAP, ARHGDIA, AGTPBP1, SAP30, RRP7A, MYO18A, LRRC37A, FKBP5, CBLL1, SLX1B, ARID5A, TPT1, POM121, ACTN4, IST1, CFLAR, INPP5D, CTDSP2, NOP14, LRRC37A2, SLC25A6, CITED4, NRIP1, LPP, SF1, NFATC3, EIF3CL, ATAD3A, EIF3A, LRRFIP1, DBN1, HSPA1A, SUPT5H, DSE, GOLGA8K, CTDP1, OGFR, LPO, SLC2A1, NUDT3, PTP4A2, MAP7D1, SELENOH, SAMD1, HNRNPUL2, COPE, SMIM12, HMGB2, NOL7, TUBB6, SNCAIP, SLC35E2B, MYDGF, HLA-DPA1, CCDC85B, NET1, PNN, CHSY1, HAS3, PKM, PPP1R15A, UBE2M, HM13, RIN3, IDH2, PIM3, STK11, H1-2, RGS1, TLK2, SURF4, SOD2, BRI3BP, IL4I1, KLF10, POLR3H, NGRN, AATF, ARIH2, PMAIP1, HSPA5, SRRD, SMIM14, SLC39A3, RBM25, SERF2, ERP29, ETS2, H2AX, SIRAL2, SHARPIN, GRAMD4, LUC7L3, TUBB4B, ABHD17A, SOCS2, TKT, BCL2, IER3, BEX3, BCL7B, NOMO2, RUVBL2, EGR1, CDK6, USP33, NUDC, KDM1A, MUC4, MEX3C, CD99, GLRX5, TNFAIP3, TOP1MT, EIF4B, YPEL5, H3C13, MRPL32, BOLA2, USP9X, DDIT4, ZMIZ1, PPIAL4A, ROCK1, CHST11, ATAD3B, ARID1A, PNISR, CAPNS1, RASGRP2, GNA15, ARF6, MSN, LAPTM5, PPP2CA, ILF3, CDC50A, THADA, RBBP6, CTNNBL1, SUMF2, RFWD3, ROBO1, TSC22D4, TRIM26, CPNE1, ZFP91, TSC22D3, CLINT1, SRSF4, NOTCH2, BTG1, ARL6IP5, ATXN7L3B, MDM4, SNX22, FLII, NHERF1, NKTR, EIF2B1, YY1, POLR1D, PRKG1, SNRNP70, IRF2BP2, PPM1G, JUNB, UBE2S, SERP1, HDGF, PNRC1, AMD1, BOP1, SZRD1, PRP4K, NUCLEOLIN, DGLUCY, WARS2, EPB41, CHRFAM7A, CLEC11A, SMARCC1, EIF4A3, EEF1D, PIWIL4, PIK3R1, PLPPR3, CXXC5, XYLT1, ACTB, CBFA2T3, SLC16A1, ARHGEF5, SRSF5, EDF1, CIRBP, POLR2J3, ZNF471, ARHGAP30, FLNA, TMED9, ASB6, SMPD4, PES1, ALYREF, CPT1A, RNF40, USP17L13, PABPN1, USP17L19, CSTF2T, F8A2, P4HB, EHMT2, SRSF9, NOMO3, PHYKPL, YTHDF2, EIF5A, MLXIP, CLSTN1, TSPYL1, MTDH, VPREB1, SLX1A, FIRRM, IGFBP7, HNRNPU, CYTIP, KANSL1, USP17L20, KDM5B, GTF2F1, HIPK1, MYC, HNRNPD, SLC25A29, SOX4, BRD2, FAM53B, TGFB1, SKIL, DHX9, HNRNPM, HLA-C, AURKAIP1, CCDC124, CFL1, PXMP2, CTBP1, DISC1, AHNAK, TSC22D1, SRSF10, COX14, MUC2, NRDC, MCM5, RNPS1, MSH6, CDV3, SHC4, TAF7, AKNA, CHD2, UBTF, CREBZF, RETREG2, MAZ, BSG, PCBP1, CSF1, DKC1, RCC2, SPATA21, HOXA7, HSH2D, GYPC, GRK2, DRAP1, GOLGA8H, C16orf54, SELPLG, CHAF1A, PHF3, FUS, ERCC1, RBM3, SET, HMGA1, GOLGA8R, HLA-DRB1, PRDX5, TM9SF3, TCEA1, DAXX, RNF220, DIPK1B, N4BP2L2, MLEC, GATA2, GFI1, TUBA1A, RBM38, CIMIP2A, MYH9, MRPS34, MESD, B3GNT2, ATF4, RBM15, AKAP17A, TIMM13, HNRNPC, OPHN1, SLC7A5, CEBPD, ANP32A, GNAQ, FOS, SLC40A1, RPL36, TAB2, MRPS2, MAPKAPK2, USP17L15, YWHAH, TFDP1, H1-5, KLF13, TIPARP, THAP4, PHF5A, GOLGA6L2, CCNL1, PARP15, MAPK1IP1L, TOP2B, SMARCC2, CCNI, LMNB2, EEF2, H3-5, PRRC2C, KLF6, EZR, PPIB, PCMTD2, RILPL2, PPIG, CDK12, HNRNPF, TMEM91, EID1, SRRM5, CTDNEP1, RERE, HLA-B, POLR2J2, USP22, NPIPB5, IRS2, AP1B1, JMJD1C, ZBTB1, HSPA1B, TXNDC5, ELF1, MRPL34, LYL1, CSRNP1, DEK, SLC1A5, REX1BD, ZNF771, FEN1, RPL13, TSC22D2, INCENP, PSMD3, RUVBL1, TNRC6B, ASTN2, SLC38A10, CXCR4, RFX5, RPGR, ABCC1, TUBA1B, PDE4B, BCR, AHSA1, MACROH2A1, PRRC2A, PLIN3, TRIM28, GNAI2, KIAA0930, TAF1D, FAU, IK, TCF25, LMO2, ZC3H4, DIDO1, NONO, MNMIP1, HOOK2, CALM3, SMIM24, HLA-DPB1, SPRY1, PLAGL1, PDIA6, RPL36AL, PIN1, TMPO, REPIN1, SREK1, EVI2B, RNF24, ARGLU1, ADAR, RPL41, NELFE, CNPY3, CDKN1B, RPS9, PTMS, KCNH2, EMC6, XBP1, S1PR4, RAP2B, KEAP1, PA2G4, DDX42, SSBP4, CD44, CAPN15, IER2, EWSR1, GATAD2A, CSK, MRPL23, H2AC19, NFE2, SLC25A28, HNRNPUL1, RSL1D1, KLF1, ARL6IP4, PTPRCAP, CALR, RBBP7, SYK, LAIR1, SPI1, YARS1, OS9, NFE2L1, TBC1D5, SF3B3, PER1, CYBC1, MATR3, MCRIP1, CBFB, LCP1, CORO1A, WNK1, TNRC18, TSR3, PSME3, HNRNPA0, SMIM3, DDX6, CD79B, SAFB, DST, SPN, XPO6, UHRF1, NR4A1, EMC10, SFPQ, ANP32B, RBMX, FOSB, STAU1, TMX4, TRIR, CASC3, WIPI2, NRROS, CDK13, KDM6B, NOMO1, MEA1, DDRGK1, ARL10, CDC37, KLF16, H2AC20, ZFAND5, TCEAL8, NR3C1, JUN, ARIH1, ZC3H13, RNASET2, PTDSS1, PAFAH1B2, EEF1A1, QRICH1, RHOT1, ZFP36, RPN1, YLPM1, THRAP3, PRKCSH, MRPL16, LENG8, RALY, F8A3, H2AC21, SAFB2, CTBP2, KCNQ1, MAN1A1, CITED2, SPC24, RPS2, MUC6, DDX17, RPL3, TSPOAP1, HSP90B1, TLE5, FKBP2, MGAT1, ODF2L, MCM2, TRIM31, DDX3X, SDE2, H3C15, MZT2A

Column: 41467_2019_12518_MOESM5_ESM.xlsx-MEP-gencode_v19_KNOWN
Caption: RNA m6A methylome of HEL cells revealed a total of 19,047 m6A peaks in 7**2**  Supplementary Data 2
Genes (243): HSPA8, SNRNP70, H1-5, TUBA1A, PNN, EEF1D, HNRNPUL1, LRRC59, TNFAIP3, DUSP1, MATR3, NPIPB3, SARAF, KLF10, CASC3, PPP1R15A, RGS1, POLR2J3, MAZ, CIAO1, LRRC37A2, DSE, ZFP36, HSP90B1, SCD5, PNRC1, UBC, P2RY8, RPS17, ASTN2, NFIC, CACNA2D3, FOS, HNRNPM, NR4A1, DHRSX, MYC, ROBO1, PARP15, BDH1, HNRNPA0, SKIL, GSG1, NFE2, ZBTB1, H2AC19, YTHDF2, RPS2, GOLGA6L6, TMEM91, NGRN, EIF3CL, NOP53, EID1, ERCC1, TRIR, ZEB2, HNRNPR, CHD4, VCX3B, ATP5IF1, TUBB4B, CDK6, TMEM212, NBPF9, GTF2F1, HLA-A, H3C15, RBM28, ZNF471, RREB1, GOLGA6L1, HNRNPF, MCL1, BBS5, PDP2, DONSON, ANP32E, H2AC18, PCBP1, SRSF4, SPANXD, HMGB1, MUC12, RBM15B, TSC22D3, SAFB2, ABCC1, JUNB, ROR1, SHISA9, RPL13, TSPYL1, ELF1, ZNF121, ABCC9, JUND, HNRNPD, LDB1, CD69, NUCLEOLIN, POU2AF1, DDIT4, PELP1, BHLHE40, EIF5A, MSN, TNRC18, EEF2, CDV3, TAF15, HMGB2, HNRNPUL2, PDZD8, SF1, EIF3L, SMIM14, SNX22, CALR, FUS, DYRK1A, FOSB, CSF1, PDIA4, PTPRJ, HDGF, KCNQ1, CANX, ARF6, CITED2, HMGA1, NPIPB5, EEF1A1, SLC25A6, AMD1, ORC4, BCLAF1, MYH9, THRAP3, GATA2, ZNF552, GOLGA6L4, ZMIZ1, STK11, ANP32A, KLHL6, IRF2BP2, H1-4, SOX4, RAP1A, RPL36AL, CDK12, NFKBIA, CHMP3, EWSR1, UGT8, ANP32B, USP33, TGFB1, FBL, METTL2B, GOSR1, OSBP, NBPF12, TPT1, SLC9A4, EIF3C, MUC4, EIF3A, DDX6, POLE3, MDM4, HOOK2, H1-10, ARHGEF35, ATXN7L3B, IKZF1, LACTB, RPL41, FAM234B, SPN, MUC20, PABPN1, DCTN5, JUN, NRIP1, ODF2L, CXCR4, TSC22D1, LYL1, MRFAP1, GYPC, VCY1B, LPP, MSH6, PRRC2C, HNRNPH2, SLC39A3, ERP29, H3C14, DEK, JMJD1C, ARGLU1, TCEAL8, DRAP1, SIK1, TUBA1B, SLC25A53, CTBP2, XKR9, YPEL5, L2HGDH, HNRNPAB, RHOH, THADA, CFLAR, POLR2J2, YY1, FOSL2, MAB21L3, GNAI2, KLF1, SERBP1, PPIB, RBMX, FOXD4L5, DISC1, MRGPRX3, RPS15, LRRC37A, MC2R, TMBIM4, VCX3A, NBPF10, HNRNPU, PRKCSH, USP6, OPHN1, SEC22B, GOLGA6L2, ZNF814, CBFA2T3, ACTB

Column: 41467_2019_12518_MOESM5_ESM.xlsx-GMP-gencode_v19_KNOWN
Caption: RNA m6A methylome of HEL cells revealed a total of 19,047 m6A peaks in 7**2**  Supplementary Data 2
Genes (283): SHOC2, H2AX, MACC1, TSPYL1, KCNQ1, DDIT4, FOSL2, EIF3A, TUBB4B, SLC9A4, RREB1, BCLAF1, DRAP1, MCL1, ABCC1, JUN, CXCR4, ACTB, ZEB2, NOB1, RBMX, CDK11A, SARAF, LRRC37A, MAB21L3, EEF1D, SNX22, PPP1R9B, NOP53, EID1, CSRNP1, YY1, HNRNPM, UBE2M, H2AC19, HCFC1, P2RY8, MUC20, SERP1, POM121C, RPL36AL, MSH6, FIRRM, SERF2, ZNF471, L2HGDH, KLF13, NUTM2D, VCX3B, GNAI2, CHD2, CACNA2D3, CLEC11A, HNRNPD, TMEM212, PRRC2C, RGS2, HNRNPC, KLHL6, EGR1, CFLAR, ERP29, H1-10, ZC3H13, CBFA2T3, SUPT5H, TSPAN7, RBM25, RAB8A, IRF2BP2, TIPARP, THEMIS2, RPGR, FOSB, POU5F1, MC2R, PCBP1, JUNB, CHST11, GOLGA6L9, MCM2, BTG1, PDZD8, ARHGEF35, HMGA1, RBM28, H1-5, VCX3A, NUCLEOLIN, C2orf69, DUSP1, MUC2, SHISA9, IRS2, ADAR, ASTN2, TRIR, ATXN7L3B, KIR3DL1, NF1, UPK3B, TBC1D10B, WAC, NPIPB3, ROBO1, KLF10, RCC2, JMJD1C, CDC37, ZFP36, TRIM44, SSX2B, OPHN1, FOS, CDK12, FUS, SPDYE2, HLA-DRB1, PPP1R15A, JUND, GOLGA6L4, NR4A1, IER2, TUBA1A, SRRT, RETREG2, GYPC, FEN1, ARL17A, ZBTB35, ANP32B, SAFB2, EZR, LRRC37A2, SIGLEC16, GOLGA8N, GLIPR1L2, ARF6, RPS2, KIAA0930, RAP1A, TMEM91, THADA, EWSR1, SEC62, HNRNPF, PDE4B, RUVBL1, CEBPD, SCD5, HSP90B1, RPL13, USP33, EIF2B5, XKR9, RSL1D1, GOLGA8O, H1-4, CANX, DISC1, UGT8, CPNE1, ANP32E, GPR183, ZMIZ1, HNRNPR, RBBP7, LRRFIP1, ETF1, AHNAK, ORC4, CSTF2T, SAFB, TAF15, ABCC9, HNRNPUL1, PRAMEF6, YTHDF2, SIK1, BBS5, MYH9, NOX4, EIF3C, HLA-B, DDX6, NR3C1, DEK, PDIA4, RCSD1, HLA-C, CALR, MAPKAPK2, LYL1, EPB41, POLE3, EEF2, TPT1, FAM107B, ZBTB8A, INCENP, SMIM14, PLD4, VIM, PTPRJ, MDM4, INPP5D, BRI3BP, KLF6, PRRC2A, RPL41, SPN, BTG2, TCEAL8, GOLGA8R, MRFAP1, GOSR1, ILF3, ARL17B, SEC61A1, MAZ, ARHGAP11A, TGFB1, ODF2L, RUNX1, TSC22D1, HNRNPA0, SNRNP70, GATA2, LRRC59, GOLGA6L2, SRRM2, TMBIM4, PARP15, EVI2B, CDV3, ELF1, TACC3, EIF3CL, PPIB, SLC25A6, HNRNPU, MAP4K4, HSPA8, LPP, SOCS3, BHLHE40, LDB1, RBM15, TNFAIP3, GOLGA6L6, PNRC1, NBPF12, AKAP17A, SOX4, MZT2B, PHF3, SRSF4, FOXN3, HMGB2, NPIPB5, POU2AF1, PIK3R1, PABPN1, PRKCSH, MUC6, GOLGA6L1, HNRNPUL2, TARDBP, MUC12, TMPO, DONSON, ERCC1, H2AC18, NBPF10, SELL, AMD1, PDP2, ARHGDIA, MUC4, MSL1, SPDYE2B, RNF168, SON

Column: 41467_2019_12518_MOESM5_ESM.xlsx-MEG-gencode_v19_KNOWN
Caption: RNA m6A methylome of HEL cells revealed a total of 19,047 m6A peaks in 7**2**  Supplementary Data 2
Genes (363): OGFR, PLEC, TPT1, GOLGA6L6, HSPA1B, TRIR, FLI1, RNF41, POU2F2, SPI1, GOLPH3, DDIT4, FBXL5, APOBR, IER2, SECTM1, MUC2, NFIL3, NADK, DEK, GNAI2, RAP2B, P2RY8, SEC61A1, KCTD12, IER3, ETF1, TYMP, CDH23, PTAFR, TRIB1, HNRNPM, ITGA5, ADAR, RBM38, HNRNPF, SERTAD1, EHD1, CDA, NFKBIE, TUBB4B, TUBB1, SLC25A6, SYK, PLAUR, CD14, CD83, BTG1, ITPRIP, NOP53, TNFRSF1B, RUNX1, AKNA, NFIC, MEFV, OGFRL1, GATAD2A, CD300LB, IL16, CCR1, OPHN1, HBEGF, NBPF12, TLR2, TMEM170B, ACTB, NINJ1, CTSC, PPP1R3B, CXCR4, ADCY7, RAB20, BDH1, CNPY3, AHNAK, SHISA9, G0S2, PRMT2IP, NFAM1, MARCKS, NR4A1, C5AR1, PTP4A2, REPIN1, RNF19B, SELL, PPP1R9B, HSPA5, MZT2B, CEBPB, GOLGA6L1, RASD1, SLC43A2, SEC62, MUC12, ELL, ZBTB7B, SIK1, THADA, PPIB, SMIM14, ELMO1, KLF6, TAGAP, RGS1, DDX6, FOXN3, RHOG, METRNL, AKAP13, MAFB, JAML, NR4A3, MPEG1, ZEB2, RAB32, FPR1, JUN, ELF1, SLC25A53, LAIR1, TMEM91, ZFAND5, KDM6B, TUT7, ARL4C, GADD45B, ARIH2, CSF2RA, HNRNPA0, FGL2, FOSB, HAPSTR1, OTULINL, MGAT1, HLA-B, PDE4B, ARHGAP30, SOCS3, ODF2L, SON, MEGF9, RNF213, RPS2, NOTCH2, DHRSX, SUSD6, HIF1A, MAP3K1, SERTAD2, ABCC1, LILRB3, ORC4, ARHGDIA, CD48, EGR1, IL17RA, CALR, ZC3HAV1, TNFAIP3, UBALD2, C16orf54, PHAX, SH3BP2, FYB1, F8A3, CHST11, RARA, IL10RA, IRS2, LILRB2, FBXW7, RAC2, CHD2, CSNK1G2, PHF21A, CKAP4, RAB11FIP1, EIF2D, NF1, JUNB, YPEL5, ABHD15, HECA, EIF3C, FOS, PDIA4, VEGFA, GRB2, USP33, MIDEAS, KLF4, SPN, OGDH, TNFRSF1A, GPR183, SNX18, RIPK2, MAP7D1, ZBTB8A, CDKN1B, CCDC146, ROBO1, FAM107B, SNX22, MAP3K8, EVI2A, SLC2A3, IER5, THBD, FOSL2, TBC1D9B, ZFP36, VSIR, POLR3H, DUSP5, TMEM127, SIRPB1, VCAN, MYH9, UBAC2, MED13L, SUMO1, BHLHE40, GUCD1, JDP2, KLF13, SH2B3, BCL2A1, LSP1, IRAK3, L2HGDH, LYN, CTBP2, UBE2M, EMILIN2, TSPYL1, ZBTB18, EVI2B, PDE4D, TGFB1, MID1IP1, RNASE6, SHOC2, JMJD1C, PARP15, STK11, SELPLG, VCX3A, SLA, PCBP1, DISC1, KLF10, DUSP1, NR4A2, ARL4A, ABCC9, CTSZ, MCL1, PPP1R15B, ASTN2, CYP1B1, GAPT, SLC38A10, CSRNP1, IRF2BP2, PLEKHO2, DUSP6, XKR9, HOOK2, TG, RPS9, PFKFB3, ICAM1, PPP1R18, RGS2, ZNF331, CLEC4E, SNN, PNRC1, TOB1, SLC15A4, CBFA2T3, ARF6, CDV3, RASSF5, SARAF, KLF2, GNA13, OTUD1, TMEM212, CCR3, C19orf38, LPP, RHOB, CDC37, EWSR1, CIAO1, ARL6IP5, RIN3, EFHD2, SLC31A2, ERCC1, MOB3A, ABHD17A, BASP1, CYTIP, SYNGR2, FURIN, OSM, HNRNPUL1, CEBPD, ZFP36L1, AGTPBP1, STK10, CTDSP2, MUC4, RASGEF1B, SIRPA, MSRB1, TXNDC11, NLRP3, EEF2, ARSG, CBX4, FER, PLEKHO1, CD93, NUDT16, ZNF668, JOSD1, THBS1, MAB21L3, SETX, DOK3, PTDSS1, TAF15, SF1, BRD7, C1orf162, PRNP, ETS2, PARP14, BTG2, CLINT1, MAPKAPK2, EPB41, KIAA0930, JUND, CD33, DONSON, KCNQ1, SLC7A5, ZNF471, ZNF394, NR3C1, PTGER4, THEMIS2, TUBA1A, HLA-DPB1, STX11, HNRNPU, SCO2

Column: 41467_2019_12518_MOESM5_ESM.xlsx-ERY1-gencode_v19_KNOWN
Caption: RNA m6A methylome of HEL cells revealed a total of 19,047 m6A peaks in 7**2**  Supplementary Data 2
Genes (798): TSC22D4, FUS, UHRF1, ARL8A, PNRC1, KMT2B, BHLHE40, NCOR1, ANAPC11, HLA-DPA1, CSTF2T, SERF2, RETREG2, ATAD3B, ZC3H18, STARD7, NFYC, CIAO1, NUDT4, CREBZF, F8, CSNK1G2, NACC1, ARL6IP4, PLCB2, CIMIP2A, ZNF768, MTERF4, TSPYL4, SLX1B, POLE3, PCBP1, MRPS27, RTL8A, HNRNPL, CTDP1, HLA-A, GRK2, PPAN, PPP6R1, EP400, TMEM250, RPP21, FOXN3, BAG1, HLA-DRB1, HNRNPU, SLC43A1, SOX4, NELFE, LRPAP1, EHMT2, PTPN7, MRPL36, BTN3A2, FBL, UBE2J2, ARGLU1, YTHDF2, RSL1D1, FGF5, LENG8, FOSB, ETF1, MZT2A, ZBED4, PER1, SCAF1, GNB1, H1-10, GID8, CBLL1, KCNH2, DYNLL1, PXMP2, SLC16A3, OPHN1, BCL2L1, CDH23, RBMX, LIG3, RILPL2, SPC24, RPL36, CPSF7, VPS37B, SLC1A5, RIN3, HSP90B1, F8A3, ANK1, GSE1, CDCA4, SERTAD2, BOLA2, PDE4B, GNAS, PRDX5, POLR1A, ABCC9, ACIN1, NBPF10, SMARCA4, CSF1, P4HB, BRD3, OS9, ABCB9, BSPRY, TTLL12, NADK, PHF12, HLA-G, SET, ABHD17A, KLF10, CTBP2, H3C13, MYBBP1A, SEC61A1, CNPY3, FLI1, PELP1, SLC2A1, TIMM23B, XKR9, RBM15, CTNNBL1, LMNB2, PRPSAP1, GGCX, SELPLG, CHMP3, MAZ, NUDC, CLINT1, PDE4DIP, GALNT2, TIMM13, ATP2B4, PFAS, WIPI2, CTDSP2, SF1, B3GNT2, STUB1, TRIM44, NUCB1, RNF39, MYH9, CLEC11A, NOMO3, C21orf58, BDH1, ARHGEF2, DBN1, ZNF428, MCM2, MAT2A, DEAF1, UBTF, IRF2BP2, TSC22D1, NBPF12, PIM1, NUP210, TSFM, DDX23, MPDU1, NOMO1, NUDT1, RPS9, TCF25, KLF13, SLFN13, ANP32A, TRIR, CNOT11, CERS6, PLEKHO1, MCM3, EPB41, HMGB1, ARL10, YY1, IER5, YBX3, CLTB, CITED4, SUMF2, KHDRBS1, TUBD1, NUMA1, ZC3H4, SLC25A6, TOR3A, ARF6, HNRNPR, SSNA1, UBE2S, QRICH1, PRKG1, PIGC, SRF, SNU13, ENG, PTDSS1, KDM5C, HLA-DPB1, PLPPR3, CDV3, RREB1, MEPCE, SART1, TMEM97, CTBP1, HDGF, NEK9, NDUFA13, KDM1A, RBM10, PGAM1, DEF6, PLIN2, MBD2, FKRP, REPIN1, CDC37, HPS6, ZKSCAN3, NBPF20, NOL7, SRRM5, CALR, MCL1, CASC3, YARS1, TSR3, HLA-B, CIRBP, MZT2B, ITFG2, TPM3, GADD45B, RBM25, TRIM39, PDXDC1, EIF3C, DEDD2, TUBA1B, TGFB1, HNRNPF, MAPKAP1, IL4I1, BRD4, SIK1, CSNK1D, EIF2B5, EIF5A, ODF2L, TAL1, CBX4, APEX1, SCRIB, FKBP8, PPP4C, SRRM2, MYDGF, CLSTN1, SURF6, NOP53, DDIT4, ZFP36, NUP50, SYNGR2, MYC, SERBP1, DONSON, GTF2H2, SIAH2, TUBB2B, ZMIZ1, EFHD2, SMARCC2, SPN, SRSF5, ATAD3A, USP10, SRSF8, DCAF5, RSAD1, CTSG, ZFP36L1, EZR, SLC7A1, MRPL10, PPIB, CHRM3, YWHAH, SF3B3, ARL4A, EWSR1, INPP5D, U2AF2, CBFA2T3, XPO6, TMEM11, MAP7D1, LRRC47, CLMB, SNX22, NOC2L, CD164, JUN, PIEZO1, WDR82, SEC62, HLA-C, IKZF1, PTMS, TBC1D10B, MRPS26, RAC2, DDX54, LAIR1, AXIN1, EIF3CL, TPM4, R3HCC1, TBC1D9B, ADAR, RPL36AL, UBXN1, HFE, HNRNPUL2, AP3D1, KLF6, CDK11B, LPP, L2HGDH, MACROH2A1, WDR6, CHERP, SOX12, GARIN5A, COG8, IER2, CENPB, GNA15, SHISA9, EXOSC6, ZCCHC3, CHST11, DNMT3A, RCL1, TKT, ISOC2, H2AC19, KIAA0930, GOLGA8O, H2AC18, PPP1R14B, CCNI, GOLGA8N, INCENP, HOOK2, POLR1H, NECAP2, ALKBH5, ERP29, PARP15, CXCR4, RGS2, PTPRJ, TNRC18, MRFAP1, QKI, FURIN, NBPF9, PSMG1, ZC3HAV1, TOP2B, UBALD2, OGFR, NFE2L1, DNPH1, PES1, SMIM14, POLR3H, ORC4, LDB1, C16orf54, GUCD1, NPIPB5, MAP3K11, NRROS, NGRN, RHOH, COLGALT1, SNRNP70, FOS, PKD1, BAIAP3, RUMY1, NUDCD3, MLEC, FAU, CARHSP1, CERS5, TMPO, DDX6, TUBA1A, TCEAL8, GNAL, TXNDC5, STAU1, MSN, PDIA4, HSPA1A, ARHGDIA, MSL2, GINS2, GNAI2, SMIM12, ALYREF, BOLA2B, HDGFL2, GOLPH3, GLRX5, RRP7A, CBX6, RBM38, HNRNPA1, CBR1, IST1, UBE2M, LRRC37A2, TXLNA, NME4, SZRD1, GOLGA6L1, NPIPB3, AHSA1, DUSP1, SIGMAR1, SUPT5H, PRCC, RUVBL2, MXD1, GTF2H2C, FOSL2, SHC4, MSH6, HMGB2, RNASET2, RCC2, HCFC1, HNRNPM, SON, FRAT2, HNRNPAB, PTGER4, MEA1, MCM5, FAM89A, PA2G4, ZNF609, CD59, JOSD1, TLCD4, CCNF, IGFBP7, SURF4, TARDBP, CDK11A, COA4, GTPBP6, VKORC1L1, EIF3A, HNRNPUL1, BEX3, ARHGAP45, AURKAIP1, H2AC21, RNF40, DSE, DAXX, USP22, SLX1A, TOMM40, PPP2CA, CHAF1A, SERP1, THADA, CTDNEP1, UBALD1, NCOR2, F8A1, SLC43A3, MLC1, RUNX1, CHST2, SUMO1, DGKZ, DDRGK1, HIC2, HNRNPD, NAP1L4, KCNE5, RBFA, PSME3, MORF4L2, H3-5, GRB2, PTP4A2, SPC25, HSPA5, MAB21L3, SELENOH, ANKRD27, HDAC7, SH2B1, UGT8, GOLGA8R, AP1B1, PRRC2C, NPIPA1, NRIP1, DISC1, ATP2A2, EEF1D, TAPBP, BTG2, YTHDF1, MRPL57, RAB8A, LSP1, YPEL5, REXO2, ILF3, DHRSX, EID1, HLA-F, PTTG1IP, BRI3BP, FKBP2, EMC6, NOMO2, CDK12, DEK, ITGA2B, H3C14, PPRC1, HSPA8, TMEM91, NFE2, ARF3, ARIH2, ATP5IF1, PLCXD1, UBE2O, TAF10, DDX11, NDUFS3, ANKLE2, ASTN2, ZNF787, JUNB, PCNX3, ROBO1, PBX2, PHF5A, SART3, ACTB, APEH, SMIM10, C1orf105, TRIM26, THRAP3, AMBRA1, SETD4, ELMO1, TNFRSF1A, SLC7A5, CCDC85B, TCF4, SNX3, CSK, SRSF9, MIDEAS, RMND5A, ANP32E, CITED2, TIMM23, ACO2, FLNA, TUBB4B, GRWD1, LMO2, P2RY8, RNF168, STK11, SEPTIN5, JUND, PIP4K2A, RALY, SLC35E2B, EMC1, TRIM10, H1-4, TMBIM4, MRTO4, HNRNPH3, UBE2K, SETD1A, FOXK2, NUCLEOLIN, ABCC1, PABPN1, PRKCSH, SLC38A10, SARAF, H3C15, RBBP7, RAB13, TRIM40, CEBPD, DRAP1, PPP1R14A, AKAP17A, ETS2, RABL6, ARL6IP5, SLC25A29, RAP2B, CYTH2, RPS2, PIP4K2B, TRIB1, LSM10, EHBP1L1, CHMP4B, SRSF4, CSRNP1, EHD1, NET1, THEMIS2, UBAP2L, MAPKAPK2, HES6, BRD2, FADS2, TRIM28, GPATCH3, KCNQ1, PDCD7, ORAI1, CAPNS1, ERCC1, MPST, NCLN, SMPD4, TMEM43, SLC9A4, HNRNPA0, H2AX, EEF2, TGFBRAP1, RBM15B, RASA4, MOB3A, VIM, TAF15, KLHL6, HIPK1, FBXW7, C2orf68, PRR29, FAM32A, H2AC20, TACC3, FAM107B, TXNDC12, PPP1R9B, ZEB2, MSL1, THAP4, TPT1, ATG10, RUVBL1, MESD, SH3GL1, NFIC, F8A2, ACTN4, NOP16, NOTCH2, MCRIP1, VSIR, PSMB9, ARHGAP30, RNF187, MGAT1, ELAVL1, EIF4B, TSPYL1, IRF3, UQCC3, ATXN7L3B, LYL1, CHD4, PHB2, HNRNPC, ZNF395, HLA-E, RALGDS, ARID1B, LARP1, GPATCH4, GYPC, CHST12, TCOF1, GOLGA6L6, S1PR4, GTF3C4, XXYLT1, PPP1R11, KLF1, H2BC12, RTN4, RUMY4, SYNCRIP, HSPA1B, MRPS12, HYAL3, AHCYL1, RBM28, TCF3, RCSD1, FEN1, EIF4A3, TLE5, RPL13, SLC16A1, HMGA1, CPNE1, ANP32B, SPI1, MBD3, PEF1, MAN1A1, SLC19A1, EGR1, CHD2, SRRT, SLC3A2, TMEM212, LRRC59, DBI, PRRC2A, GOSR1, ICAM2, TENT5C, GATAD2A, PDZD8, EIF3B, NRDC, BBS5, RNPS1, TRUB2, PPP1R15A, MID1IP1, SAFB, GFI1B, SAFB2, RHOG, DGLUCY, RFWD3, TRIM31, CANX, IMP3, FLII, H1-5, EIF2B4, DNM2, PYCR2, SP1, NOB1, SLC39A3, HNRNPA2B1, TRIM15, KEAP1, CORO1A, SAMD1, MAP7, BOP1, GATA2, GTF2F1

Column: 41467_2019_12518_MOESM5_ESM.xlsx-ERY2-gencode_v19_KNOWN
Caption: RNA m6A methylome of HEL cells revealed a total of 19,047 m6A peaks in 7**2**  Supplementary Data 2
Genes (311): HSPA1A, ABCB10, TMEM212, THADA, ILF3, HNRNPM, PPP6R1, BBS5, CPT1A, CPOX, REXO2, LYL1, CFL1, H2AC16, METTL9, PDXDC1, POLR3H, ANP32B, NOP14, LMNB2, HSP90B1, SULT1A4, UBE2V1, PAFAH1B3, ATP5IF1, CACNA2D3, VEGFA, TRIR, MYC, SETD1A, BOLA2, STEAP3, DIDO1, HYAL1, CHAF1A, FBL, NOP53, SERP1, APEH, BAP1, RUVBL2, IL15, SLX1B, SNX3, UNG, TUBA1A, KCNH2, SLC1A5, EIF3C, RAP1A, ARHGAP11A, EFHD2, UBE2O, HNRNPD, SLC66A2, MMP23B, HMGB1, NME4, PKLR, SAMD1, HNRNPUL1, NPIPB5, PSMG1, UBE2S, TIPE3, SNF8, UBE2M, FKBP4, STAU1, CIMIP2A, TACC3, YBX3, PCBP1, LDB1, HDGF, ZC3H18, AURKAIP1, GOSR1, NOL7, CTBP1, EIF2B5, SNX22, FKBP8, MYH9, SNRNP70, TUBB2B, DNAJA4, PTP4A2, UBXN1, HNRNPU, LIG1, HNRNPC, KLF13, BOP1, WIPI2, H2AX, GUCD1, MZT2B, GFI1B, H2AC21, CDK11A, RPS9, RPS17, FUS, EEF1G, MYBBP1A, TAF15, PUS1, SRSF4, H2AC18, H2AZ2, HLA-C, GNAI2, SLC25A6, PTMS, GOLGA6B, H3C13, ACIN1, PIEZO1, PXMP2, RNF40, ABCB9, EPB41, EHBP1L1, TSPAN17, CALR, TRIM28, JUND, PPP1R15A, ASTN2, PDP2, MEF2C, NCOR2, RCC2, TUBB4B, H1-10, EIF3B, TUBA1B, SPN, HRNR, YTHDF2, HSPA1B, IRF2BP2, HNRNPUL2, HLA-B, ARL6IP4, TXNDC5, TPM4, GLRX5, MRFAP1, PHB2, EIF3CL, SLC25A37, MUC4, CANX, MUC20, H2AC19, NUDT1, TSC22D1, GOLGA6L1, SRRM2, CDV3, SPC24, MUC2, PIN1, TBC1D10B, SSBP3, ZNF286A, ACTB, SON, RUMY1, HMGB2, USP33, KEAP1, KLF1, EIF5A, A4GALT, SUPT5H, EIF4A3, MAP2K2, KCNQ1, PRCC, HNRNPR, EIF4B, SMIM14, TUBB2A, EIF3A, PPP1R9B, ANK1, RPL36, UBAC1, TNRC18, GOLGA6D, TMBIM4, PPIB, GOLGA6C, RBBP7, MUC12, CFLAR, HNRNPAB, DEK, FADS2, NUDC, SSX2B, BAIAP3, GGT5, FEN1, FARSA, MAST2, GYPC, RBM25, ODF2L, H1-5, NFE2, TMPO, SLC3A2, CAPNS1, CSNK1G1, PRRC2A, QPRT, STK11, SLC7A1, PGPEP1, TAL1, TSR3, PES1, SLX1A, NPIPB3, GOLGA8M, MICAL2, IER5, BDH1, GNB1, PPP1R14B, RABL6, DBT, EID1, PA2G4, GOLGA6L6, ARGLU1, CDK12, SMPD4, LRRC59, TCF3, RPS2, PHC3, NUCLEOLIN, SERF2, GOLGA6A, RBM38, DRAP1, SMARCC2, PPP4C, HNRNPL, SF3B3, ANP32A, EWSR1, H3C14, RPA3, SMARCA4, ZNF471, PTPN2, ARHGEF35, ARF6, H1-4, GADD45GIP1, ST3GAL2, SET, PPM1G, LMO2, INCENP, UBTF, CHMP3, PRKCSH, H1-2, CES3, CDC37, SF1, FN3K, MPDU1, YY1, APEX1, ARHGEF5, EEF1D, RUMY2, SLC43A3, NIBAN2, MRGPRX3, UHRF1, MINPP1, NDUFS6, GSE1, HFE, SRRT, PELP1, ENG, HMGA1, MAZ, GTF2F1, RPL3, H3C15, EEF2, MCM2, DONSON, RPP21, H2AC20, ALYREF, BAG1, HNRNPA0, RUMY4, PABPN1

Column: 41467_2019_12518_MOESM5_ESM.xlsx-ERY3-gencode_v19_KNOWN
Caption: RNA m6A methylome of HEL cells revealed a total of 19,047 m6A peaks in 7**2**  Supplementary Data 2
Genes (168): CDCA4, CNBD2, ADI1, MUC4, MINPP1, SMIM14, CACNA2D3, ORC1, C21orf58, RAP1A, EPB41, SLC43A2, ARF6, GAS2L1, PPP1R12B, RBM43, ABCC9, PCDH11Y, ODF2L, TLCD4, TCF19, CHST2, NLRC3, BCL2L1, GOLGA2, MBOAT1, TUBD1, SCD5, GOLGA6L6, SP1, B3GNT2, PDE12, POU2AF1, TSPAN17, SEC62, CCNF, MAP7D3, SEMA3E, ZC3H12D, SLC25A37, ASTN2, ODAPH, IL15, KLF13, TAL1, FRMD6, LRRC27, RB1, MUC12, DGKH, COMMD2, KCNQ1, ZNF471, DSTYK, SLC43A1, FEN1, XKR9, GFI1B, ZMAT3, STAU1, CES3, MALL, ZFAT, PTPRJ, L2HGDH, P3H4, PDP2, EVI5, HNRNPF, RBM28, NSL1, ATG10, SLC22A16, CD82, ENAH, GOSR1, ZNF718, MRGPRX3, GNAL, SPN, FAAP20, SLC9A4, RAB3IP, MAB21L3, TENT5C, NEK5, ECT2, BBS5, ZDHHC3, ANKLE1, AHR, DDX6, ARSG, HEMGN, FAM234B, GFOD2, NMNAT1, GTPBP10, OPHN1, FGF5, SH3BP2, ACTB, DONSON, ATF6, RAB27A, TRAK2, CD84, BDH1, TUBA1A, SPC24, DNAJC21, CFLAR, LIMS1, EPOR, WDR72, ROBO1, C2orf69, STK11, RBBP5, JUND, SPC25, KLF1, LRRC2, LPP, UGT8, PCBP1, HRH4, DISC1, AP5Z1, GOLGA6L1, CYB5R3, SNX22, TACC3, RAB3B, ROR1, SLC2A1, FBXO5, H2AX, USP54, GAL3ST4, IRF2BP2, TMBIM4, ZNF543, CAMK1D, TMEM212, PPM1K, ANK1, CCL5, DYNLL1, SCMH1, GUCD1, USP33, ZNF670, PARP15, SLC7A1, CPPED1, DNAAF10, CCDC122, ESYT2, ORC4, EID1, PPIP5K1, RBM38, SHISA9, TBC1D15, POLR2J3, NFE2, GYPC
